Gene lists read by software from the paper's tables and supplementary files (Rummagene). Names were converted to human gene symbols, whatever the organism studied; row order is not kept.

Genes (12): CAMLG, CD209, DDX5, GBF1, IFTAP, KPNA2, PABPC1, SERPING1, SMAD3, SNX9, XPO1, ZCRB1
Column: main.nxml--Genes
Caption: with hsa-mir-485-3p and hsa-mir-485-5p and whose associations with their respective genes are shown in **Table 1**  miRNA association with SARS-CoV-2 host protein genesSERPING1CAMLGXPO1GBF1PABPC1CD209SNX9ZCRB1KPNA2C11orf74DDX5SMAD3

Paper: PMC8883758
